Paper: PMC9726987
Source: Rummagene, which extracts columns of genes from supplementary tables. Genes are given as human symbols even where the study used another organism, and not in the table's order.

Column: 41467_2022_35118_MOESM4_ESM.xlsx-Fig_4A_-_Heatmap-RRA_heatmap_data
Genes (220): ABCC4, ABHD12, AGPAT5, AKIRIN1, AKT3, ANKRD46, AP2B1, APOOL, ARFGEF2, ARFIP1, ARHGAP11A, ARHGEF2, ARL1, ARL4D, ARL6IP1, ARL6IP5, ARMC1, ARSK, ASPH, ATL2, ATN1, ATP2B1, ATP6AP1, B4GAT1, BASP1, BLMH, C2CD2L, CADM1, CAPNS1, CCDC141, CCDC85C, CCND3, CDC25B, CELF3, CERS6, CHMP1B, CHN1, CHRNA5, CHRNA9, CLCN6, COMTD1, CRABP2, CTSF, DBN1, DCTPP1, DCX, DDI2, DHCR7, DHRS7, DIXDC1, DLG1, DNAJB11, DOCK4, DPYSL5, DSCC1, DUSP8, EDEM3, EEF1A2, ELAVL2, ELAVL3, EPHX1, ERCC1, FBRSL1, FDFT1, FLRT3, FSCN1, GNGT1, GNPNAT1, GPI, GPR180, H1-0, H1-10, H4C1, H4C11, H4C2, H4C3, H4C4, H4C8, H4C9, HACD3, HIPK1, HLTF, HNRNPH1, HSP90B1, HSPA13, HSPA14, HTRA1, ID1, INA, INS, INS-IGF2, INSIG1, ISOC1, JARID2, KCNQ2, KDELR1, KIF5C, KIRREL1, KLHL24, L1CAM, LAMC1, LBR, LCOR, LGALSL, LIN28B, MAOA, MAPDA, MARCKSL1, MEX3B, MKI67, MRPS30, MSI1, MSI2, MSMO1, MT2A, MYT1, NAPB, NCDN, NVL, NXN, OLA1, PAIP2, PBXIP1, PCNP, PDIA4, PHF14, PIEZO1, PKLR, PKM, PKN2, PLEKHA8, PLOD1, PLTP, PLXNA1, PRDM2, PRDX3, PTGES3, PTMS, RAB12, RAB1A, RAB21, RAB3A, RAB3B, RABGAP1L, RAD23B, RALGAPA1, RCN1, RCN2, REEP3, REEP4, RETREG3, RIOK2, RNF11, RTCA, RXRG, SAMD11, SARAF, SBDS, SBK1, SEC23A, SEC23B, SEC63, SET, SFXN3, SH3BGRL3, SLC1A2, SLC30A1, SLC6A15, SMAD9, SMIM13, SOAT1, SOCS2, SOX4, SPAG1, SPATS2L, SPCS3, SPOCK1, SREK1IP1, SSR3, ST6GALNAC5, STMN2, SUDS3, SYP, SZRD1, TASOR, THOC6, THRB, TMCC2, TMED2, TMEM192, TMEM245, TMEM33, TMOD2, TMPO, TMSB15B, TMT1A, TNC, TNKS, TOP1, TPGS2, TRAF3, TRIM37, TRPV2, UBE2J1, UBE2K, VAPA, VASP, VEZF1, VIM, VTN, VXN, WASF3, WIZ, WNK1, XRCC4, ZBTB10, ZBTB44, ZKSCAN8, ZNF516, ZSCAN26

Column: 41467_2022_35118_MOESM4_ESM.xlsx-Suppl_Fig_4A-eCLIP-seq_of_NB002_and_MB002_scatterplot
Genes (896): AARS1, AASDHPPT, ABCC3, ABHD4, ACP1, ACSL3, ACTG1, ACTR2, ADAM12, ADAM19, ADAM9, ADGRG1, AGAP1, AGO1, AGPAT5, AGRN, AHNAK, AKIRIN1, AKIRIN2, AKR1B1, ALK, AMD1, ANKEF1, ANP32A, ANP32E, ANTXR1, ANXA2, ANXA5, AP2B1, AP5M1, APLP1, APLP2, APP, ARB2A, ARCN1, ARF1, ARF3, ARHGAP42, ARHGEF12, ARID1A, ARID5B, ARL5B, ARL6IP1, ARMH4, ARPP19, ATG9A, ATP13A3, ATP1B2, ATP2A2, ATP2B1, ATP2B4, ATP5F1A, ATP6AP1, ATP6AP2, ATP6V0A1, ATP6V0C, ATP6V1G1, ATPAF1, ATXN7L3B, AUTS2, AXL, AZIN1, B2M, B4GALT1, BACH1, BAIAP2, BASP1, BAZ2A, BBS1, BCAP31, BCAR1, BCAT1, BCLAF1, BLMH, BRD3, BRD4, BTBD1, BUB3, C12orf57, C4A, C5orf15, C6orf89, CA14, CADM1, CADM4, CALCRL, CALD1, CALM1, CALM2, CALU, CAMK2D, CAND1, CANX, CAP2, CAPN15, CAPRIN1, CAVIN1, CBFB, CBX3, CBX5, CCDC47, CCL2, CCN2, CCNB1IP1, CCND1, CCND2, CCNG1, CCNI, CCNT1, CCPG1, CCT4, CCT5, CD164, CD276, CD44, CD47, CD59, CD74, CDC42, CDC42EP4, CDC50A, CDH2, CDH4, CDH6, CDK2AP1, CDK6, CDKN2A, CEND1, CENPB, CENPF, CERS2, CERS6, CFAP97, CFL1, CHERP, CHL1, CHST3, CKAP5, CKB, CLIC4, CLIP2, CLSTN1, CMSS1, CNBP, CNIH1, CNN3, CNOT6, CNR1, COL5A2, COL6A1, COLGALT2, COPS8, CORO2B, COX15, COX7C, CPSF6, CRABP1, CREB3L1, CRIM1, CRMP1, CRYBG3, CSDE1, CSNK1D, CTBP1, CTNNA1, CTNNB1, CTSB, CTSF, CUL3, CX3CL1, CXADR, CYCS, DAAM1, DBN1, DCAF12, DCAKD, DCBLD2, DCP2, DCTN4, DCTN5, DCTPP1, DCX, DDAH2, DDI2, DDR1, DDX1, DDX21, DDX3X, DEK, DHCR7, DHX9, DIP2C, DKC1, DKK1, DKK3, DNAJC10, DNAJC8, DPP10, DPYSL2, DPYSL3, DPYSL5, DR1, DRAP1, DUSP6, DYM, DYNLL2, ECE1, EDEM3, EDNRB, EFNB1, EFNB2, EID1, EIF1AX, EIF2A, EIF2S1, EIF2S3, EIF3E, EIF4A2, EIF4B, EIF4EBP2, EIF4G2, EIF5A, ELAVL1, ELOVL5, ELOVL6, EMC4, ENAH, ENC1, ENO1, ENOPH1, EPB41, EPDR1, EPHA3, ERCC1, ERF, ERH, ETNK1, EXOC5, EXTL3, F2R, FADS1, FADS2, FAM168A, FAM168B, FAM171A1, FAM234A, FAR1, FASN, FAT1, FEZ1, FGFBP3, FHL1, FIBIN, FKBP1A, FKBP9, FLOT1, FNBP1, FSCN1, FSTL1, FUBP1, FYTTD1, G3BP1, GABARAPL2, GABBR2, GANAB, GAPDH, GAS2L1, GASK1B, GDI2, GFAP, GHITM, GJA1, GLO1, GLS, GLUL, GNA12, GNAI2, GNAS, GNB1, GNG12, GNG2, GNPNAT1, GNS, GOLM1, GOLT1B, GPC1, GPM6A, GPM6B, GPRC5B, GRB10, GRIA1, GRIA3, GRINA, GSE1, GSPT1, GTF2F2, H1-0, H1-10, H2AZ2, H3-3B, HBG2, HDGF, HELLS, HIPK1, HIPK2, HK2, HLA-DPA1, HLA-DPB1, HLTF, HMGA2, HMGB2, HMGCR, HMGCS1, HMGN1, HNRNPA0, HNRNPA1, HNRNPA2B1, HNRNPA3, HNRNPC, HNRNPD, HNRNPDL, HNRNPF, HNRNPH1, HNRNPH2, HNRNPH3, HNRNPL, HNRNPR, HNRNPU, HPRT1, HS2ST1, HSBP1, HSP90AA1, HSP90AB1, HSPA13, HSPA4, HSPA9, HSPE1, HTRA1, HYOU1, ICMT, IDS, IGF1R, IGF2BP1, IGF2BP3, IGFBP3, IGFBP5, IGFBPL1, IL6ST, IMPG2, INA, INCENP, INSIG1, INSM2, IPO7, IQGAP1, IRF2BP1, IRS2, ITGA11, ITGA3, ITGA7, ITGAV, ITGB1, ITGB8, ITM2B, ITPKB, JAG1, JAM2, JAM3, JUN, KBTBD2, KCNIP1, KDELR1, KHDRBS1, KHSRP, KIAA1958, KIF1A, KIF5B, KLHDC4, KLHL21, KLHL23, KLHL29, KMT2A, KPNA4, KRAS, LAMC1, LAMP2, LAMTOR3, LAMTOR5, LAPTM4A, LAPTM4B, LARP1, LARP4, LBR, LDHA, LDHB, LHFPL3, LIFR, LIN28B, LIN7C, LIPA, LIPG, LMNA, LNPEP, LNPK, LONP2, LPL, LRP11, LRP6, LRP8, LRPPRC, LRRN1, LYRM7, MACF1, MACROH2A1, MAD2L1, MAGEA3, MAGEF1, MAN1A2, MAP1A, MAP1B, MAP1LC3B, MAP4, MAP4K4, MAPRE1, MARCKS, MARCKSL1, MAT2A, MATR3, MCC, MCL1, MCM4, MDN1, MED28, MEX3A, MEX3C, MFAP3, MGST1, MIB1, MLC1, MLEC, MMP14, MMP2, MOB1B, MORF4L2, MOXD1, MPZL1, MRPL42, MRPL48, MRPS28, MRPS30, MSI2, MSN, MTHFD2, MTPN, MXI1, MXRA7, MYADM, MYC, MYEF2, MYH9, MYLK, MYO1B, NAA30, NAA50, NAB1, NAP1L1, NAP1L4, NARS1, NCAM1, NCBP2, NCEH1, NCKAP1, NDFIP1, NDUFB5, NDUFC1, NECTIN3, NEFL, NEK6, NELL2, NES, NETO2, NEUROD1, NFIB, NFIX, NGFR, NGRN, NHLRC2, NIPSNAP1, NOLC1, NONO, NOTCH1, NOTCH2, NPAS2, NPM1, NPTN, NREP, NSD2, NT5E, NUCB1, NUCKS1, NUDT21, NUFIP2, NUP155, NUSAP1, NXN, OAZ2, ODC1, OGDH, ONECUT2, OPA1, ORC6, OTX2, PABPC1, PAFAH1B1, PAICS, PAK2, PAM, PANK3, PAPOLA, PARP1, PAWR, PCBP1, PCBP2, PCCB, PCDHGA5, PCLAF, PCMT1, PCNP, PDCL, PDHA1, PDLIM5, PDPN, PDXP, PEA15, PEG10, PELI1, PFKM, PFN2, PGAM1, PGAM5, PGK1, PGRMC1, PHF10, PITPNB, PJA2, PKM, PLAT, PLAU, PLEC, PLIN3, PLPPR4, PLTP, PLXNA1, PMP2, PMP22, PNN, POGK, POLR2D, POMGNT1, POPDC1, POU2F1, PPA1, PPAT, PPP1CB, PPP1CC, PPP1R12C, PPP1R15B, PPP2CA, PPP3R1, PPP4R2, PPT1, PRAME, PRCP, PRDX2, PRELID3B, PREPL, PRKAR1A, PRKDC, PRNP, PRPS1, PRRC2B, PRTG, PRUNE2, PSAP, PTAR1, PTBP2, PTBP3, PTGES3, PTGFRN, PTMA, PTN, PTP4A1, PTP4A2, PTPA, PTPRG, PTPRN2, PTPRS, PTPRZ1, PTTG1IP, PXN, PYGB, QKI, QSER1, RAB11A, RAB14, RAB1A, RAB21, RAB7A, RAC1, RACGAP1, RAD23B, RALGAPA1, RALGPS2, RAN, RASA3, RASSF8, RB1, RBBP4, RBFOX2, RBM12, RBM14, RBMX, RCBTB1, RCN2, RDX, RERE, RETREG2, RGMA, RGMB, RGS3, RGS6, RHOA, RHOBTB3, RLIM, RMDN3, RNF187, RO60, RPIA, RPL15, RPL22L1, RPL23A, RPL27A, RPL37, RPN2, RPRD1A, RPS12, RPS23, RRM2, RSL24D1, RTN3, RTN4, S100B, SAMD11, SARAF, SBNO1, SCAMP1, SCARB2, SCD, SCD5, SCG2, SCML1, SCOC, SCRN1, SDC3, SDHC, SEC11A, SEC14L1, SEC62, SEL1L, SELENOI, SEMA6A, SEPTIN11, SERF2, SERINC1, SERP1, SERPINE1, SERPINE2, SERPINH1, SESN3, SEZ6L, SF3B1, SFPQ, SFXN1, SFXN3, SGPL1, SGTA, SH2B3, SH3BGRL, SH3BP4, SHISA5, SINHCAF, SIPA1L2, SKA2, SKI, SKP1, SKP2, SLBP, SLC16A1, SLC1A3, SLC25A36, SLC35F1, SLC35F4, SLC38A1, SLC38A2, SLC39A10, SLC39A11, SLC39A14, SLC39A6, SLC44A1, SLC44A2, SLC4A4, SLC4A7, SLC5A3, SLC6A15, SLC6A6, SLC7A1, SLC9D1, SLCO4A1, SMAD5, SMAP1, SMARCA4, SMARCC1, SMARCD1, SMARCE1, SMC1A, SMC4, SMG1, SMIM15, SNRNP200, SNURF, SNX1, SOAT1, SOD1, SON, SORT1, SOX11, SOX12, SOX6, SOX9, SPAG9, SPARC, SPARCL1, SPCS1, SPCS3, SPOCK2, SPP1, SPPL3, SPRED2, SPRY2, SPTAN1, SQLE, SQSTM1, SREBF1, SREBF2, SRP14, SRPRA, SRSF1, SRSF2, SRSF6, SSBP2, SSPN, SSR1, SSR3, SSU72, SSX2IP, STAMBP, STARD7, STAT2, STAT3, STEAP1B, STK26, STMN1, STOM, STRAP, SUMO2, SUSD6, SV2A, SYCP2L, SYNCRIP, SYNE2, SYNM, SYPL1, SYT1, SYT11, TACC1, TAPBP, TBL1XR1, TCF12, TENM2, TFAM, TFDP2, TFPI, TFRC, TGFBR1, TGOLN2, TIMM13, TIMP2, TM9SF3, TMBIM6, TMCO1, TMED10, TMED7, TMED9, TMEFF1, TMEM123, TMEM127, TMEM158, TMEM167A, TMEM170B, TMEM181, TMEM184B, TMEM230, TMEM248, TMEM260, TMEM33, TMEM59, TMEM97, TMPO, TMT1A, TMTC3, TMX2, TNC, TNFRSF12A, TNPO1, TOLLIP, TOMM20, TOMM6, TP53BP2, TPD52, TPH1, TPK1, TPM4, TPP1, TRIB2, TRIM9, TSC22D1, TSPAN13, TSPAN14, TSPAN3, TSPAN6, TSPAN9, TTC3, TTL, TTYH3, TUB, TUBA1B, TUBB, TXNRD1, U2AF1, UBA2, UBA52, UBE2H, UBE2J1, UMAD1, UNC119, UNC13B, UNC5D, UPF3B, URI1, USP11, USP14, USP33, VEZF1, VGLL4, VIM, VKORC1L1, VMA21, WAC, WDR41, WDR77, WDR82, WLS, WNK1, WWTR1, XPOT, XRCC5, YAP1, YIPF6, YWHAE, YWHAG, YWHAQ, YWHAZ, ZBED4, ZBTB10, ZBTB18, ZBTB33, ZDHHC9, ZEB1, ZFAND1, ZFAND5, ZFHX3, ZMAT3, ZNF106, ZNF638, ZNF664, ZNF770
